Paper: PMC7545320
Gene lists read by software from the paper's tables and supplementary files (Rummagene). Names were converted to human gene symbols, whatever the organism studied; row order is not kept.

Column: fonc-10-570899.nxml--Genes
Caption: PCR (Applied Biosystems) by applying SYBR Green. The sequences of primers were listed in **Table 1**  The sequence of primers for 8 glycolysis-related genesmTORHIF1αGLUT1GPIENO1PKM2LDHαPDK1β-actin
Genes (5): ENO1, PKM, SLC2A1, PDK1, GPI
